Paper: PMC5122694
Gene lists read by software from the paper's tables and supplementary files (Rummagene). Names were converted to human gene symbols, whatever the organism studied; row order is not kept.

Column: main.nxml--Symbol
Caption: **Table 1**  List of the 140 genes induced or repressed 1.5 time or higher (p<0.05) in T47D cells after transfection with 17β-HSD1 siRNAs (si17B1) or negative control siRNA (NC) for two days and cell treatment with 1 nM estradiol (E2). Data was obtained from microarray analysis using contrast NC+E2 vs. si17B1+E2 (see Table 5)CDH10IFI44IFIT2IFIT3RSAD2DDX60LCCL5IFIT1ARL4DNAALADL2BTN3A2LBA1DDX60XAF1MDGA2OAS2RARRES3HCP5OASLPARP14IFITM3LAMP3AKAP6PSMB9BTN3A1RANBP3LHLA-FIFITM1DDX58BTN3A3ERBB4HLA-HHLA-APARP9HLA-CCTSOL3MBTL3HLA-EIFI35HLA-BAPOL1HLA-GHERC6HERC5IFIH1SLC46A3VGLL1TAP1FGF12PLSCR1HLA-A29,1LGALS3BPSAMD9ATP1B1OAS1PSMB8OAS3CENTD1IFI27DHX58STAT2LAMC1THSD7ATGFB2USP18MX1B2MDTX3LERAP1SLC15A3CFB /// C2TNFSF10ROBO2IL1R1RAB27BRTP4STAT1CASP4INSIG2DKFZP434B2016SMARCA1LIPHZNFX1UBP1KLF8LRRK2LTBP1EVI1FBXO32BCAS1ALCAMMTERFD3MMP16LOC390345CITED2CYP4Z2PRNF43ZNF175SEPP1EPAS1FAM115ASEMA6ANBEACSADSNX24RBBP8PTTG1ELOVL2KCTD6AURKAKIF18AARHGAP11ACDKN3PRR11C13orf3SPAG5CA8PLK1SGOL1CCNA2CDC20NUF2KIF20AANP32ERPL22PBKPTGESHEY2SNORD27SLC47A1ESCO2C14orf129FLNACTSDRBM24POLE3LOC440093AHNAK2AREGRCN2
Genes (132): IL1R1, APOL1, SEMA6A, THSD7A, PARP9, ERAP1, EPAS1, SNX24, OAS1, HLA-C, PSMB9, IFIT3, RBBP8, ROBO2, SLC15A3, GSKIP, LAMC1, ARAP2, PSMB8, NAALADL2, XAF1, ARHGAP11A, FGF12, OAS3, SLC47A1, SAMD9, ELOVL2, RNF43, HFE, CSAD, FLNA, IFI35, UBP1, FBXO32, PLAAT4, NBEA, KIF18A, HLA-B, IFITM1, RSAD2, CTSO, SELENOP, PTTG1, BTN3A2, PLSCR1, BTN3A1, KIF20A, TAP1, TNFSF10, HLA-E, MDGA2, PTGES, L3MBTL3, B2M, ESCO2, USP18, DHX58, CDH10, SPAG5, INSIG2, CA8, BCAS1, CCL5, OASL, MX1, KLF8, ALCAM, CITED2, POLE3, STAT2, SLC46A3, MECOM, CASP4, SKA3, SGO1, CDKN3, PARP14, PRR11, AREG, MMP16, AKAP6, CTSD, HERC6, DDX60, CDC20, HERC5, RIGI, IFI44, RPL22, ANP32E, NUF2, HLA-F, RBM24, IFI27, SMARCA1, ARL4D, RAB27B, IFIT1, ZNF175, BTN3A3, DTX3L, KCTD6, LTBP1, LRRK2, AURKA, STAT1, OAS2, HLA-G, AHNAK2, ATP1B1, HEY2, IFIT2, LAMP3, ERBB4, RANBP3L, IFIH1, PBK, LGALS3BP, TCAF1, RCN2, ZNFX1, PLK1, VGLL1, TRANK1, TGFB2, HLA-A, RTP4, MTERF2, IFITM3, DDX60L, LIPH, CCNA2
